Paper: PMC5662243
Gene lists read by software from the paper's tables and supplementary files (Rummagene). Names were converted to human gene symbols, whatever the organism studied; row order is not kept.

Column: ppat.1006681.s010.xlsx-Suppl_Table_ProteinGroups-Gene_names
Caption: Protein identified in the mass spectrometry.List of all the peptides identified in our experimental set up.(XLSX)  Click here for additional data file
Genes (626): AARS1, AARS2, ABCF1, ACACA, ACLY, ACTN1, ACTN4, ADAMTS1, ADAR, ADD1, ADD2, ADNP, AFAP1, AFDN, AFG2A, AGAP3, AHCTF1, AKAP1, AMOT, AMOTL1, ANKRD17, ANKRD28, ANKRD36C, ANKRD52, ANLN, AP1B1, AP2A1, AP2A2, AP2B1, AP3B1, AP3D1, AQR, ARHGAP11A, ARHGAP21, ARHGAP23, ARHGEF2, ASCC3, ASPH, ATP1A1, ATRX, ATXN2L, BAG6, BAZ1A, BAZ1B, BBX, BCL11A, BCLAF1, BLM, BMS1, BOP1, BRD1, BRD2, BUB1B, C1QBP, C2CD5, CACTIN, CAD, CAND1, CAND2, CAPRIN1, CASC3, CASK, CC2D1A, CCAR2, CDC27, CDC5L, CDCA2, CDH2, CEBPZ, CEP170, CEP97, CGN, CHAF1A, CHAMP1, CHD1L, CHD4, CHERP, CHTF18, CIP2A, CIZ1, CKAP5, CLASP1, CLASP2, CLTC, CMTR1, CNOT3, COPA, COPB1, COPB2, COPG1, CORO1C, CPNE9, CPSF1, CPSF2, CSDE1, CSE1L, CTCF, CTDP1, CTNNA1, CTNNA2, CTNND1, CTPS1, CUL4B, CWC22, CWF19L2, DBN1, DCD, DDB1, DDX10, DDX17, DDX20, DDX21, DDX23, DDX24, DDX27, DDX46, DDX54, DGCR8, DHX15, DHX16, DHX29, DHX30, DHX36, DHX37, DHX57, DHX8, DHX9, DIAPH1, DICER1, DIS3, DLG1, DLGAP5, DNA2, DNMT1, DNMT3A, DNTTIP2, DOCK7, DSC1, DSC3, DSG1, DSG2, DSP, DYNC1H1, DYNC2I1, ECT2, EDC4, EEF2, EFR3B, EFTUD2, EIF3A, EIF3B, EIF4ENIF1, EIF4G1, EIF4G2, EIF5B, ELOA, ELP1, EMC1, EML4, EPB41, EPB41L2, EPB41L3, EPPK1, EPRS1, ERCC4, ESF1, ESYT1, EVI5L, EXOC1, EXOC2, EXOC4, EXOSC10, FAM120A, FAM120B, FAM169A, FAM91A1, FARP1, FARP2, FASN, FLII, FLNA, FLNB, FLNC, FMNL2, FTSJ3, GANAB, GART, GCFC2, GCN1, GEMIN4, GEMIN5, GLDC, GLG1, GNL2, GOLGA2, GPRASP2, GTF2I, GTF3C1, GTF3C2, GTF3C3, H4C1, HACD3, HAUS6, HCFC1, HDGFL2, HDLBP, HEATR1, HEATR6, HELLS, HERC4, HERC5, HK2, HLTF, HNRNPK, HNRNPM, HNRNPU, HNRNPUL1, HNRNPUL2, HSD17B7, HSP90AB1, HSP90B1, HSPA1A, HSPA4, HSPA4L, HSPA5, HSPA8, HSPA9, HSPH1, HTATSF1, HYOU1, IARS1, IARS2, ICE2, IDE, IGHMBP2, ILF3, INCENP, INF2, INPP4A, INTS3, INTS5, INTS7, INTS8, IPO11, IPO4, IPO5, IPO7, IPO8, IPO9, IQGAP1, IRS4, ITCH, ITPR2, ITPR3, ITPRID2, JMY, JUP, KCTD10, KDELR2, KDM1A, KDM2B, KIAA1671, KIF11, KIF14, KIF18A, KIF1A, KIF20A, KIF23, KIF2A, KIF5B, KPNB1, KRI1, KRT17, KRT2, LARP1, LARP4, LARP4B, LARS1, LIG3, LIG4, LLGL1, LMO7, LONP1, LRCH2, LRPPRC, LRRFIP1, LUZP1, MAGED1, MAGI1, MAP1S, MAP4, MAP7, MAP7D1, MAP7D2, MAP7D3, MATR3, MCM10, MCM2, MCM3, MCM4, MCM6, MCM8, MED24, MIB1, MIF, MKI67, MMS19, MORC2, MORC3, MOV10, MPDZ, MPHOSPH10, MPHOSPH8, MPRIP, MSH2, MSH3, MSH6, MTHFD1, MTHFD1L, MTREX, MYADM, MYBBP1A, MYH10, MYH14, MYH9, MYO18A, MYO1B, MYO1C, MYO1D, MYO1E, MYO5B, MYO6, NAA15, NASP, NAT10, NCAPD2, NCAPD3, NCAPG, NCAPG2, NCKAP1, NEDD8, NEFM, NEK9, NEMF, NFKB2, NFXL1, NKRF, NOC3L, NOL6, NOLC1, NOM1, NOP14, NOP2, NPM1, NRDC, NSUN2, NUCLEOLIN, NUP107, NUP133, NUP155, NUP160, NUP205, NUP98, NVL, OBSL1, OCRL, OGA, OGT, OPA1, OSBPL8, PALM2AKAP2, PARD3, PARG, PARP1, PATJ, PATL1, PAXBP1, PCDH10, PDCD11, PDCD5, PDCD6IP, PDS5A, PDS5B, PFAS, PHF14, PHF8, PHKB, PHLDB2, PIP, PITRM1, PKN2, PKN3, PKP4, PLEC, PLEKHA7, PLEKHG3, PNN, POGZ, POLD1, POLR1A, POLR1B, POLR2B, POLR3A, POLR3B, POLRMT, POP1, PPP1R10, PPP1R12A, PPP1R12B, PPP1R9A, PPP1R9B, PPP6R1, PPP6R2, PPP6R3, PRKD2, PRKDC, PRPF40A, PRPF6, PRPF8, PRRC2C, PRSS3, PSMD1, PSMD2, PTDSS1, PTK2, PUM1, PWP2, PYGB, QRICH1, RAB3GAP1, RAD50, RADX, RAI14, RALA, RANBP6, RASAL2, RBM10, RBM12, RBM12B, RBM15, RBM15B, RBM19, RBM25, RBM26, RBM27, RBM28, RBM5, RECQL5, RFC1, RFX1, RNF10, RNF20, RNF40, RPL3, RPL4, RPL6, RPS12, RPS16, RPS19, RPS25, RRP12, RRP1B, RSBN1L, RSRC2, SAFB, SAFB2, SART1, SART3, SCAF11, SEC23IP, SEC24A, SEC24B, SEC24C, SEC31A, SERBP1, SF3A1, SF3B1, SF3B2, SF3B3, SFPQ, SH3PXD2B, SIPA1, SIPA1L1, SIPA1L2, SIPA1L3, SIRT1, SLC16A1, SLC25A3, SLC25A6, SLC4A1AP, SLTM, SMARCA1, SMARCA5, SMARCC1, SMC1A, SMC2, SMC3, SMC4, SMC5, SMC6, SMCHD1, SMTN, SND1, SNRNP200, SP1, SP4, SP5, SPECC1, SPTAN1, SPTBN1, SPTBN2, SRBD1, SRPK2, SRRM1, SRRT, SSRP1, SUGP2, SUPT16H, SUPT5H, SURF4, SVIL, TAF1C, TAF2, TAOK2, TBC1D10B, TBC1D4, TBCD, TCAF1, TCOF1, TEX10, TFIP11, THOC2, THRAP3, TJP1, TJP2, TNPO1, TNPO3, TOP1, TOP2A, TOP2B, TOP3A, TOP3B, TPP2, TPRN, TRIM24, TRIM28, TRIM33, TRIP12, TSR1, TTF1, TTF2, TTK, TTLL4, TUBGCP2, TULP4, TUT1, TXN, U2SURP, UBA1, UBA6, UBAP2L, UBE2O, UBE3A, UBE3C, UBE4A, UBTF, UHRF1, UNC45A, UPF1, UPF2, USO1, USP10, USP11, USP15, USP16, USP28, USP48, USP5, USP6NL, USP7, UTP14A, UTP25, VARS1, VCP, VGF, VIM, VPS16, VPS35L, VPS39, WASHC5, WDHD1, WDR3, WDR36, WDR6, WIZ, XAB2, XPC, XPO1, XPO5, XPO6, XPO7, XPOT, XRCC5, XRCC6, XRN2, YTHDC1, YTHDC2, ZBTB10, ZBTB11, ZC3H11A, ZC3H18, ZC3H7A, ZC3H7B, ZC3HAV1, ZCCHC8, ZFR, ZHX1, ZMYM1, ZNF148, ZNF184, ZNF232, ZNF281, ZNF574, ZNF598, ZNF629, ZNF638

Column: ppat.1006681.s010.xlsx-Suppl_Table_Acetyl_K_Sites-Gene_names
Caption: Protein identified in the mass spectrometry.List of all the peptides identified in our experimental set up.(XLSX)  Click here for additional data file
Genes (11): EVI5L, H4C1, HSD17B7, HSPA4, NUCLEOLIN, PARP1, PPP1R18, PRELID1, RALA, SP1, WEE1
